Paper: PMC7319239
Gene lists read by software from the paper's tables and supplementary files (Rummagene). Names were converted to human gene symbols, whatever the organism studied; row order is not kept.

Column: ECE3-10-5785.nxml--Unnamed_7
Caption: Purified DNA concentration and quality of the samples were estimated fluorometrically with a NanoDrop™ **1**  Multilocus molecular dataset of the Plecotus “austriacus” group_C6C7C8C9C3C4C5C16C1C2C10C12C14C15C11C13
Genes (10): C2, C9, SUPT20H, C4A, C7, C12orf57, C5, C3, C6, PLAC8
